Paper: PMC4112752
Source: Rummagene, which extracts columns of genes from supplementary tables. Genes are given as human symbols even where the study used another organism, and not in the table's order.

Column: v1.xml-Table_1-Gene; v1.xml-Table_2-Unnamed_0
Genes (11): HPRT1, TLR1, TLR10, TLR2, TLR3, TLR4, TLR5, TLR6, TLR7, TLR8, TLR9
